Source: Rummagene, which extracts columns of genes from supplementary tables. Genes are given as human symbols even where the study used another organism, and not in the table's order.

Genes (97): AARS2 ABCC1 ABCC9 ACTC1 ACTN2 AKAP9 ANKRD1 BAG3 BRAF CACNA1C CACNA2D1 CACNB2 CALR3 CASQ2 CAV3 CBL CRYAB CSRP3 DES DMD DSC2 DSG2 DSG3 DSP DTNA EMD EYA4 FHL2 FHOD3 FKTN GATAD1 GJA1 GLA GPD1L HCN4 ILK JPH2 JUP KCNE1 KCNE2 KCNIP2 KCNJ11 KCNJ2 KCNJ5 KCNQ1 KRAS LAMP2 LDB3 LMNA MIB1 MYBPC3 MYH6 MYH7 MYL2 MYL3 MYLK2 MYOZ2 MYPN NEXN NOS3 NRAS OBSCN PDLIM3 PKP2 PLN PRDM16 PRKAG2 PSEN1 PSEN2 PTPN11 RAF1 RYR2 SCN1B SCN3B SCN4B SCN5A SCO2 SGCD SHOC2 SLC25A4 SNTA1 SOS1 TCAP TGFB1 TGFB3 TMEM43 TMEM70 TMPO TNNC1 TNNC2 TNNI3 TNNT2 TNNT3 TPM1 TTN TTR VCL
Column: medi-96-e7010-s001.docx-0-Gene
Caption: Supplemental Digital Content

Paper: PMC5478307
